Paper: PMC3597452
Source: Rummagene, which extracts columns of genes from supplementary tables. Genes are given as human symbols even where the study used another organism, and not in the table's order.

Column: ijo-42-03-0848.pdf-1-Unnamed_0; ijo-42-03-0848.nxml--Gene_symbol
Caption: A list of the 30 top fold change of upregulated (Table I) and downregulated (**Table II**)  Top 30 downregulated genes by SAM methodFABP4MFAP5DPTPLA2G2ASFRP2PRRX1SLC22A3G0S2SLC14A1PI16SLPISELECHI3L2CCDC80ANPEPS100A12PDGFRLCRABP2APLNRFAM171BAQP9CXCR1ADCYAP1R1IL1R2DSG2HSPB8HHIPTHBS4PAK3CAV1
Genes (30): ADCYAP1R1, ANPEP, APLNR, AQP9, CAV1, CCDC80, CHI3L2, CRABP2, CXCR1, DPT, DSG2, FABP4, FAM171B, G0S2, HHIP, HSPB8, IL1R2, MFAP5, PAK3, PDGFRL, PI16, PLA2G2A, PRRX1, S100A12, SELE, SFRP2, SLC14A1, SLC22A3, SLPI, THBS4
